Paper: PMC6883852
Gene lists read by software from the paper's tables and supplementary files (Rummagene). Names were converted to human gene symbols, whatever the organism studied; row order is not kept.

Column: pnas.1913307116.sd02.xlsx-Suppl_Table_1-Unnamed_0; pnas.1913307116.sd02.xlsx-Suppl_Table_1-genes
Genes (2366): AAK1, AARS1, ABCC1, ABCC9, ABCD2, ABCE1, ABCF2, ABCG4, ABHD13, ABHD2, ABHD6, ABI1, ABI3BP, ABR, ABTB1, ACACA, ACAD11, ACAD9, ACAP2, ACOT4, ACOT7, ACOX3, ACRV1, ACSL3, ACSL4, ACSL6, ACSM5, ACSS3, ACTN2, ACTR10, ACTR3, ACVR1, ACVRL1, ADAM10, ADAM15, ADAM17, ADAM19, ADAM23, ADAM32, ADAMTS13, ADAMTS3, ADAMTS5, ADAMTSL3, ADCY1, ADCY2, ADCY9, ADCYAP1R1, ADGRB3, ADGRL2, ADIPOQ, ADNP2, ADO, ADPRS, ADRB1, AEBP2, AFF3, AFF4, AGFG1, AGGF1, AGO1, AGO2, AGO3, AGO4, AGPAT3, AGPS, AHCYL1, AHCYL2, AHNAK, AHRR, AHSG, AIDA, AIFM2, AIG1, AKAP10, AKAP12, AKAP8, AKAP9, AKR1B10, AKT2, ALCAM, ALDH1A2, ALDH1A3, ALDH2, ALDH8A1, ALG13, ALPK3, ALX1, ALX4, AMD1, AMER1, AMMECR1, AMOT, ANAPC13, ANAPC7, ANGPT1, ANGPTL2, ANK3, ANKFY1, ANKLE2, ANKRA2, ANKRD1, ANKRD11, ANKRD12, ANKRD13A, ANKRD24, ANKRD28, ANKRD29, ANKRD33B, ANKRD42, ANKRD44, ANKRD46, ANKRD52, ANKRD6, ANKRD7, ANKS1B, ANO6, ANO8, ANP32A, AP1G1, AP1S2, AP1S3, AP3S1, APAF1, API5, APPL2, AQP2, ARB2A, ARF1, ARF4, ARF6, ARFGAP1, ARFGEF2, ARHGAP31, ARHGAP32, ARHGAP44, ARHGAP5, ARHGEF15, ARHGEF17, ARHGEF18, ARHGEF26, ARHGEF7, ARID1B, ARID2, ARID4B, ARID5A, ARK2C, ARL13B, ARL15, ARMC1, ARMC10, ARMC8, ARMCX1, ARPC2, ARPP19, ARRDC3, ARRDC4, ASAH1, ASAP1, ASB13, ASH1L, ASPH, ASPNAT, ASXL1, ASXL2, ATF6, ATF7, ATF7IP, ATG13, ATG14, ATG7, ATM, ATOH8, ATP10A, ATP11C, ATP13A3, ATP1B1, ATP2A2, ATP2B2, ATP5MC1, ATP5PB, ATP8B1, ATPAF1, ATRN, ATRNL1, ATRX, ATXN1, ATXN1L, ATXN3, ATXN7, ATXN7L3B, AXIN1, AXL, AZIN1, B2M, B3GALNT2, B3GALT2, B3GALT5, B3GNT5, B4GALT5, B4GALT6, BAALC, BACH1, BACH2, BAHCC1, BAZ1A, BAZ2A, BAZ2B, BBX, BCL11A, BCL11B, BCL2L11, BCL9, BCOR, BCORL1, BCR, BDNF, BDP1, BEND3, BHLHE22, BICD1, BIRC5, BIRC6, BIVM, BLTP3A, BLZF1, BMP2K, BMP7, BMPR1A, BNIP2, BNIP3L, BPNT2, BPTF, BRAF, BRCC3, BRD1, BRI3BP, BRINP3, BRSK2, BRWD3, BSDC1, BSN, BTAF1, BTBD1, BTBD3, BTF3L4, BTG2, BYSL, C1QTNF12, C1QTNF6, C2CD2, C2CD2L, C3AR1, CABLES2, CACNA1C, CACNA1D, CACNA1G, CACNA1H, CACNA1I, CACNG7, CADM2, CADPS, CALB1, CALCOCO1, CALD1, CALM3, CALN1, CAMK4, CAMSAP1, CAPN2, CAPN6, CARMIL1, CASP1, CASP3, CASP8, CASP9, CASTOR2, CASZ1, CAT, CAV1, CAVIN1, CBARP, CBFA2T3, CBLB, CBLN4, CBX3, CCBE1, CCDC138, CCDC38, CCDC85C, CCDC88A, CCDC90B, CCN4, CCNC, CCNG1, CCNG2, CCNI, CCNJL, CCNL2, CCNY, CCRL2, CCT6A, CCZ1, CD200, CD200R1, CD247, CD28, CD2AP, CD36, CD37, CD3E, CD69, CD83, CD8A, CD8B, CD93, CDADC1, CDC37L1, CDC42, CDC42BPA, CDC42EP2, CDC42SE2, CDCA7L, CDCP1, CDH12, CDH20, CDH8, CDK12, CDK16, CDK19, CDK5RAP2, CDK6, CDK8, CDR2L, CDV3, CELF2, CEND1, CEP135, CEP170, CEP350, CEP55, CEP70, CEP97, CERK, CERT1, CFH, CFL2, CGNL1, CHCHD5, CHCHD7, CHD1, CHD6, CHD7, CHD9, CHGA, CHIA, CHIC1, CHIC2, CHKA, CHL1, CHM, CHN2, CHORDC1, CHPT1, CHRM2, CHST10, CHST9, CHSY3, CIC, CILK1, CITED2, CLASP2, CLDN11, CLDN2, CLEC16A, CLEC5A, CLGN, CLIC4, CLIC5, CLINT1, CLIP4, CLN3, CLTC, CLXN, CMTM1, CNEP1R1, CNGA1, CNGB3, CNIH4, CNOT2, CNOT4, CNOT6L, CNOT7, CNPY4, CNST, CNTN1, CNTN4, CNTNAP1, CNTNAP2, COBL, COCH, COG3, COL10A1, COL11A1, COL12A1, COL19A1, COL1A2, COL27A1, COL4A3, COL4A5, COL5A1, COL8A1, COPS2, COX15, COX6A2, CPEB1, CPEB2, CPEB3, CPEB4, CPLX1, CPM, CPNE8, CPQ, CPSF6, CPXCR1, CR2, CREG1, CREM, CRIM1, CRKL, CRTC3, CRYBG3, CRYGA, CRYZ, CSDC2, CSE1L, CSGALNACT2, CSMD1, CSMD3, CSN1S1, CSNK1A1, CSNK1G3, CSNK2A1, CST6, CTBP1, CTDSP2, CTDSPL, CTDSPL2, CTNNA1, CTNNBIP1, CTPS1, CTRC, CTSC, CTSF, CTSZ, CTTNBP2, CTTNBP2NL, CUL3, CUL4A, CUL5, CUX1, CWF19L1, CXADR, CXCL12, CXXC4, CYB5R4, CYBRD1, CYP1B1, CYP2S1, CYP7B1, CYYR1, DAAM1, DAB2, DAB2IP, DAG1, DBN1, DCAF10, DCAF11, DCAF12L2, DCAF6, DCAF8, DCBLD2, DCDC2, DCLK1, DCLK2, DCP1A, DCP2, DCUN1D1, DCUN1D3, DCX, DDHD1, DDI2, DDIT4, DDX21, DDX3X, DDX3Y, DDX4, DDX46, DDX5, DDX6, DEFB1, DENND1A, DENND1B, DENND2A, DENND4A, DENND4B, DENND5B, DESI1, DESI2, DEXI, DGCR6, DGUOK, DHFR, DHTKD1, DHX33, DHX40, DICER1, DIO2, DIP2C, DIRAS1, DIRAS2, DIS3, DKK3, DLC1, DLGAP1, DMRT2, DMRT3, DMRTA1, DMXL1, DNAJA2, DNAJB1, DNAJB12, DNAJB5, DNAJB9, DNAJC15, DNAJC3, DNAJC4, DNAL1, DNLZ, DNMT3A, DOCK4, DOCK7, DOCK9, DOP1B, DPP8, DPY19L2, DPYS, DR1, DRAM1, DSC2, DSE, DSP, DSTYK, DTL, DTNBP1, DTX2, DTX3L, DUS2, DUSP1, DUSP10, DUSP4, DUSP5, DUSP6, DUSP8, DUSP9, DUT, DYRK1A, DYRK2, E2F6, E2F7, EAF1, EBAG9, EBF1, ECHDC1, ECT2, EDEM1, EDEM3, EDIL3, EDNRB, EEA1, EFCAB14, EFNA2, EFNA3, EFR3A, EGFR, EGLN1, EGLN3, EGR2, EHBP1L1, EIF1, EIF2AK2, EIF3J, EIF4G1, EIF4G2, ELAC1, ELAC2, ELAVL3, ELK4, ELMOD2, ELOVL1, ELOVL2, ELOVL4, EMC8, EMCN, EML5, EML6, EMX2, EN2, ENC1, ENPP4, ENPP6, ENTPD7, EPB41, EPC2, EPGN, EPHA4, EPHA5, EPHA7, EPHA8, EPHB3, EPS8, ERBB4, ERBIN, ERCC6, ERG, ERGIC1, ERGIC2, ERGIC3, ERMN, ERRFI1, ESF1, ESRP1, ESRRA, ESRRG, ETV5, ETV6, EVI5, EVX1, EVX2, EXD2, EXO1, EXOC4, EXOC5, EXOC6, EXT1, EXTL1, EZH2, FABP12, FABP4, FAM111A, FAM117B, FAM120A, FAM135A, FAM167A, FAM168A, FAM20C, FAM220A, FAM222B, FAM3C, FAM76B, FAM78A, FAR2, FASLG, FASTKD3, FAT3, FBN1, FBN2, FBXL20, FBXL22, FBXL4, FBXL5, FBXL7, FBXO11, FBXO28, FBXO32, FBXO33, FBXW11, FBXW7, FCER1A, FCHO2, FGD4, FGF10, FGF11, FGF16, FGF5, FGF7, FGF9, FGFR2, FGG, FGL2, FHIP1B, FHIP2A, FHIP2B, FHL2, FHL3, FKBP15, FKBP1A, FKBP4, FLCN, FLI1, FLNC, FLRT2, FLVCR2, FMN2, FMNL2, FMO5, FMR1, FN1, FNBP1L, FNBP4, FNDC3B, FNDC4, FNDC5, FNIP1, FNIP2, FOS, FOXA1, FOXC1, FOXK1, FOXN2, FOXN3, FOXP1, FRMD4B, FRMD6, FRMD7, FRS2, FRY, FRYL, FSTL1, FTO, FUBP1, FUNDC1, FURIN, FUT9, FXR1, FXYD6, FZD10, FZD3, FZD5, FZD8, G2E3, G3BP1, GABBR2, GABPB1, GABRA1, GABRA4, GABRG1, GABRG2, GAD2, GADD45A, GALNT1, GALNT18, GAN, GAPDH, GAPVD1, GART, GATA2, GATA6, GCA, GCC2, GCLC, GCLM, GCNT1, GCSH, GDAP1, GDE1, GDF11, GDF6, GDPD2, GEMIN8, GFM2, GFPT1, GFPT2, GGCT, GIGYF1, GIN1, GINS2, GIPC1, GIT2, GJB3, GJC1, GK5, GKAP1, GLA, GLCCI1, GLCE, GLI3, GLIPR1, GLIPR1L2, GLIS2, GLRB, GLRX3, GLS, GLTP, GLYCTK, GM2A, GNAI3, GNAT1, GNPDA2, GNS, GOLGA1, GOLGA3, GOLGA4, GOLGA7, GOLGA8B, GOLGB1, GOLM1, GOLT1B, GOPC, GOSR2, GOT2, GPAM, GPATCH8, GPBP1, GPBP1L1, GPC5, GPCPD1, GPD2, GPHB5, GPM6B, GPR137B, GPR137C, GPR151, GPR155, GPR158, GPR17, GPR176, GPR180, GPR26, GPR85, GPR88, GPRC5A, GRAMD1B, GRAMD1C, GRAMD2B, GRAMD4, GRB7, GREB1, GREM1, GRHL1, GRHL2, GRIA1, GRIA4, GRIP1, GRK5, GRK6, GRM2, GRM3, GRM5, GRM7, GRN, GSDMC, GSK3B, GSPT1, GSTA1, GSTA2, GTF2A1, GTF2A2, GTF2E2, GUCY1A1, GUCY1A2, GULP1, GXYLT1, GXYLT2, GYPA, H2AJ, H3-3B, H3-5, HAND1, HAPLN2, HARS2, HAS2, HAUS2, HCAR1, HCN2, HCN3, HCRT, HDAC2, HDX, HECTD1, HECTD2, HEG1, HELZ, HEPH, HERC1, HERC2, HERC3, HERPUD2, HEY2, HIC1, HIF1A, HILPDA, HIP1, HIP1R, HIPK2, HIPK3, HIVEP2, HK3, HLF, HMGA2, HMGCLL1, HMGN3, HNRNPA0, HNRNPA1, HNRNPA2B1, HNRNPA3, HNRNPDL, HNRNPH1, HNRNPU, HOMER1, HOOK1, HOXA3, HOXA9, HOXC4, HOXC8, HOXD10, HPGD, HPS6, HPSE, HS2ST1, HS6ST1, HSD17B11, HSD17B13, HSD17B7, HSD3B1, HSDL2, HSPA12A, HSPA9, HTR2C, HTR4, HUS1, HYCC2, IBTK, ICMT, IDE, IDH1, IDI2, IFIT3, IFNAR1, IFT20, IGF1, IGFBP5, IGLON5, IGSF1, IKBIP, IKBKE, IKBKG, IKZF1, IKZF2, IKZF3, IKZF4, IKZF5, IL19, IL1R1, IL1RAP, IL1RAPL1, IL33R, IL7R, IMPA2, IMPACT, ING2, ING3, ING5, INO80C, INPP4B, INPP5A, INSIG1, INSL5, INSR, INSYN2B, INTS2, INTS6, IPO5, IQGAP1, IRS2, IRS4, ISM2, ITCH, ITGA4, ITGA5, ITGA8, ITGA9, ITGAV, ITGB8, ITLN1, ITPKB, ITPR1, ITPR2, ITPRID2, ITPRIPL2, ITSN2, IVNS1ABP, IWS1, JADE1, JADE2, JAG1, JAKMIP2, JAZF1, JDP2, JMY, JOSD1, JRKL, JUN, KANK4, KAT2B, KBTBD13, KBTBD7, KCNA1, KCNA2, KCNAB3, KCNB1, KCNB2, KCNC1, KCNC2, KCNC3, KCNC4, KCND1, KCND2, KCNG3, KCNH7, KCNJ3, KCNJ6, KCNK6, KCNMB2, KCNV1, KCTD1, KCTD12, KCTD18, KCTD20, KCTD3, KCTD4, KCTD7, KCTD8, KDM1A, KDM2A, KDM4A, KDM5B, KDM6A, KDM7A, KIF3B, KIF5C, KIRREL1, KIT, KLF11, KLF12, KLF15, KLF2, KLF4, KLHDC10, KLHDC2, KLHL10, KLHL13, KLHL15, KLHL17, KLHL24, KLHL28, KLHL3, KLHL31, KLHL5, KLRK1, KMT2A, KMT2E, KPNA1, KPNA4, KPNB1, KRT1, KRT14, KRT15, KRT25, LAGE3, LAMC1, LAMP2, LAPTM5, LARGE1, LARP4, LATS1, LATS2, LAYN, LBH, LBP, LBR, LBX1, LCAT, LCE1B, LCOR, LCORL, LCP1, LCP2, LDLRAD4, LDOC1, LEFTY2, LEMD3, LENG1, LEP, LEPR, LEPROT, LETM1, LGI3, LGR4, LHFPL2, LIG4, LIMA1, LIMCH1, LIMD1, LIN54, LIN7C, LINGO2, LIPK, LIPM, LIX1, LMBR1L, LMCD1, LMTK2, LONP2, LONRF3, LPAR2, LPP, LRATD1, LRBA, LRCH2, LRCH4, LRIT1, LRP12, LRP6, LRRC10B, LRRC18, LRRC20, LRRC4C, LRRC58, LRRC59, LRRN1, LRRN3, LRTM1, LUC7L2, LURAP1L, LUZP1, LUZP2, LZTS3, MAB21L1, MAB21L2, MACF1, MAF, MAFK, MAGED1, MAML1, MAN2A1, MAP2K4, MAP3K1, MAP3K13, MAP3K14, MAP3K2, MAP3K7, MAP3K8, MAP4, MAP4K2, MAP4K5, MAPK10, MAPK4, MAPK8, MAPKAPK2, MARK1, MARK3, MASP1, MAST3, MAST4, MASTL, MAX, MBD2, MBD5, MBD6, MBLAC1, MBNL2, MBOAT2, MBTPS2, MCFD2, MCL1, MCOLN2, MDGA2, MDM4, MED1, MED13, MED13L, MED14, MED15, MED17, MED28, MEF2A, MEF2D, MEGF10, MEGF11, MEGF9, MEIS2, MET, METAP2, METTL9, MFHAS1, MFSD1, MFSD6, MGAT5, MGAT5B, MGLL, MGRN1, MIA3, MIB1, MICAL3, MICALL1, MICU2, MID2, MIER1, MIER3, MIGA1, MIMS2, MINPP1, MIS12, MITF, MKRN2, MLC1, MLIP, MLLT3, MLXIP, MME, MMP11, MMP12, MMP16, MMP20, MMP21, MND1, MOB4, MOBP, MORC3, MORC4, MOSMO, MPC1, MPG, MPHOSPH9, MPP1, MPP7, MPZL3, MRGBP, MRGPRX2, MRPL18, MRPL49, MRPS16, MRPS25, MSANTD2, MSH2, MSI1, MSI2, MSRB3, MTA3, MTAP, MTDH, MTF1, MTF2, MTHFD2, MTM1, MTMR12, MTMR4, MTMR7, MTPAP, MTPN, MTUS1, MTUS2, MX1, MXD1, MXRA7, MYBPC3, MYCBP, MYCBP2, MYH10, MYH3, MYLIP, MYO1B, MYO1C, MYO1D, MYO5A, MYOT, MYSM1, MYT1L, NAA11, NAA15, NAA20, NAA25, NAA50, NAB1, NAB2, NABP1, NACC2, NAGPA, NAIF1, NANOG, NANOS1, NARF, NAV2, NBEA, NBEAL2, NCAPG2, NCK1, NCK2, NCKAP5, NCLN, NCOA1, NCOA2, NCOA3, NCOR1, NDRG2, NDST1, NDUFB8, NEB, NEBL, NECAB3, NECAP1, NECTIN1, NEDD8, NEFH, NEFL, NEGR1, NEIL3, NEK2, NETO1, NEURL3, NEUROD1, NEUROD2, NEUROD4, NEUROG1, NF1, NFATC1, NFATC2, NFE2L2, NFIA, NFIB, NFIC, NFIL3, NFIX, NFKB1, NFX1, NFXL1, NFYC, NHERF2, NHLH2, NHLRC3, NHS, NIPAL1, NIPBL, NIPSNAP2, NKAIN1, NKAIN3, NLK, NMNAT3, NMT2, NOL7, NOP10, NOTCH1, NOVA1, NOVA2, NOX4, NPC1, NR1D2, NR2C2, NR3C1, NR3C2, NR4A2, NREP, NRG1, NRG3, NRIP1, NRK, NRP1, NRXN1, NRXN3, NSF, NSG1, NT5DC2, NUCKS1, NUDCD3, NUDT9, NUF2, NUP153, NUP160, NUP42, NUP93, NUP98, NUSAP1, NUTF2, NXT2, NYAP2, ODAD3, OGA, OLFM1, ONECUT1, ONECUT2, OSBP2, OSBPL2, OSBPL5, OSBPL6, OSBPL8, OSER1, OSGEP, OSTM1, OTC, OTOS, OTUD4, OTUD7B, OXR1, OXSR1, P2RY14, P3H3, PADI2, PAFAH1B2, PAG1, PAH, PAIP1, PAK2, PAK3, PALB2, PALM2AKAP2, PALMD, PANK3, PANX2, PAPOLA, PAPPA, PAPPA2, PAPSS2, PAQR3, PARD3, PARP2, PARP8, PAX3, PAX8, PAX9, PBX1, PCDH10, PCDH11X, PCDH9, PCDHB16, PCGF3, PCGF6, PCMTD1, PCNA, PCOLCE2, PCTP, PDCD6, PDE10A, PDE1A, PDE1B, PDE3A, PDE4A, PDE4D, PDE7A, PDGFD, PDGFRA, PDHB, PDIK1L, PDLIM1, PDLIM3, PDLIM5, PDS5A, PDS5B, PDSS1, PDZD2, PDZD8, PELI3, PEPD, PER2, PEX3, PFKFB4, PFN2, PGAM1, PGM1, PGM2L1, PGM5, PGP, PHC3, PHEX, PHF20, PHF20L1, PHF3, PHF6, PHLDB2, PHLPP2, PHTF2, PHYHIPL, PI15, PIAS1, PIAS2, PIAS4, PIGN, PIK3CA, PIK3R3, PIK3R6, PIP4K2A, PIP4K2C, PIP4P2, PIP5K1C, PITPNA, PITPNB, PITPNM2, PKD2L1, PKDCC, PKM, PKN2, PLA2G15, PLAC1, PLAG1, PLAGL1, PLBD1, PLCB1, PLEKHA1, PLEKHA5, PLEKHA7, PLEKHF2, PLEKHH1, PLEKHM1, PLEKHM3, PLEKHO2, PLK2, PLK4, PLP1, PLXDC2, PLXNA2, PLXNA3, PLXNB2, PMEPA1, PNISR, PNKD, PNMA2, PNO1, POLDIP2, POLK, POLR2C, POMP, POSTN, POU2AF1, PPARG, PPARGC1A, PPARGC1B, PPCS, PPFIA1, PPIC, PPIF, PPIP5K2, PPM1A, PPM1E, PPP1CB, PPP1CC, PPP1R12C, PPP1R14B, PPP1R16B, PPP1R37, PPP1R3A, PPP1R7, PPP1R9A, PPP2R5C, PPP4R2, PPP4R3A, PPP5C, PPP6C, PPTC7, PRDM1, PRDM13, PRDM16, PRDM9, PRDX5, PREP, PREX2, PRICKLE1, PRKAA1, PRKAA2, PRKAB1, PRKAB2, PRKACB, PRKAG2, PRKAR2B, PRKD2, PRKD3, PRLR, PRMT7, PRMT8, PROM2, PROX1, PRPF38B, PRPF4, PRPF40A, PRR11, PRR16, PRR5L, PRRC2B, PRRT4, PRRX1, PRTG, PSD2, PSD3, PSD4, PSMB6, PSMC1, PSMC6, PSMD5, PTAR1, PTBP1, PTDSS1, PTEN, PTGER4, PTGES2, PTGFRN, PTGS2, PTN, PTP4A1, PTP4A3, PTPN14, PTPN2, PTPN22, PTPN3, PTPN4, PTPN5, PTPRD, PTPRG, PTPRJ, PTPRO, PTPRZ1, PUM2, PURB, PUS3, PUS7, PUS7L, PWWP2A, PXN, PYGO1, QKI, QRSL1, QSER1, RAB11B, RAB11FIP2, RAB14, RAB21, RAB22A, RAB23, RAB27B, RAB2A, RAB35, RAB3IP, RAB6A, RAB8A, RAB8B, RABEPK, RAC1, RAD1, RAD21, RAD51AP1, RAD51C, RAF1, RALBP1, RALGAPB, RANBP2, RANBP9, RAP1A, RAP1B, RAP2C, RAPGEF5, RAPGEF6, RASA3, RASAL2, RASL11A, RASSF4, RASSF8, RAVER2, RB1, RBBP6, RBFOX2, RBM12, RBM15, RBM24, RBM26, RBM27, RBM41, RBMS3, RBMX, RBMY1A1, RBPJ, RBX1, RCAN2, RCN3, RCOR2, RECK, RECQL, REEP3, RELL1, RELL2, REPIN1, REST, RETN, RETREG3, REV3L, RFTN1, RFX7, RGS17, RGS5, RGS6, RGS7BP, RGS8, RHAG, RHOBTB1, RHPN2, RIC1, RIC3, RICTOR, RIMKLB, RIMS3, RIMS4, RIN2, RIPK3, RLIM, RMDN2, RMND5A, RNASEL, RNF138, RNF141, RNF145, RNF146, RNF150, RNF157, RNF166, RNF185, RNF217, RNF38, RNF4, RNF44, RNH1, RNMT, RO60, ROBO1, ROBO2, ROCK1, RORA, RPA1, RPGR, RPGRIP1L, RPL15, RPL28, RPL37, RPL37A, RPP40, RPRD1B, RPS13, RPS27L, RPS6KA3, RPS6KB1, RPTN, RRAGD, RRBP1, RREB1, RRM2B, RRN3, RSBN1, RSPO3, RSRC1, RTF1, RTL3, RTN4, RTP1, RUFY1, RUFY2, RUNX1T1, RUNX2, RWDD4, RYK, RYR2, RYR3, SALL3, SAMD8, SAR1B, SART1, SASH3, SATB2, SBK1, SBNO1, SCAF11, SCAF8, SCAMP1, SCAMP2, SCARB1, SCFD1, SCML2, SCN1A, SCN1B, SCN3B, SCN7A, SCN8A, SCO1, SCRT1, SCRT2, SDC1, SDR39U1, SEC23A, SEC24A, SEC24C, SEC63, SECISBP2L, SEH1L, SEL1L, SEL1L3, SELPLG, SEMA3A, SEMA3B, SEMA3D, SENP7, SEPHS1, SERBP1, SERF2, SERINC1, SERINC3, SERP1, SERPINF1, SERPINI1, SERTAD2, SERTAD3, SESTD1, SETD3, SETD5, SETD7, SEZ6L2, SFMBT2, SFPQ, SFT2D3, SFXN1, SFXN5, SGCG, SGCZ, SGK1, SGK3, SGMS2, SGPL1, SGPP1, SGTB, SH3BP5, SH3GLB1, SH3KBP1, SH3PXD2A, SH3PXD2B, SHANK2, SHISA3, SHISA9, SHPRH, SHROOM2, SIK1, SIK2, SIK3, SIM2, SIPA1L2, SIRT4, SIRT6, SKAP1, SKI, SKIDA1, SKIL, SLA2, SLAIN1, SLC10A7, SLC12A2, SLC12A4, SLC12A5, SLC12A6, SLC13A4, SLC13A5, SLC16A10, SLC16A12, SLC16A6, SLC16A9, SLC17A4, SLC17A6, SLC17A8, SLC19A2, SLC1A1, SLC1A2, SLC1A5, SLC22A15, SLC22A23, SLC24A2, SLC24A3, SLC25A13, SLC25A16, SLC25A31, SLC25A32, SLC25A36, SLC25A46, SLC25A5, SLC30A4, SLC31A2, SLC35A1, SLC35A4, SLC35A5, SLC35B3, SLC35C1, SLC35E2B, SLC36A1, SLC36A4, SLC37A1, SLC37A2, SLC38A12, SLC38A2, SLC38A4, SLC38A6, SLC39A11, SLC39A5, SLC39A8, SLC40A1, SLC43A2, SLC44A1, SLC45A3, SLC46A3, SLC47A1, SLC4A7, SLC4A8, SLC6A1, SLC6A14, SLC6A15, SLC6A17, SLC6A8, SLC6A9, SLC7A6, SLC7A6OS, SLC7A9, SLC8A1, SLC9A2, SLC9A4, SLC9D1, SLITRK6, SLX4, SMARCA1, SMARCA5, SMC2, SMC4, SMC6, SMG7, SMPDL3A, SMURF1, SMURF2, SNAI1, SNAI2, SNAP29, SNAP91, SNAPC1, SNN, SNRK, SNX2, SNX25, SNX33, SNX5, SNX8, SOCS4, SOCS6, SON, SORL1, SORT1, SOS1, SOX11, SOX21, SOX3, SOX4, SOX5, SOX6, SP1, SP3, SP4, SP9, SPAG1, SPAG5, SPATA16, SPATA6, SPCS3, SPECC1L, SPHK2, SPOPL, SPRED1, SPRED2, SPRYD4, SPTLC1, SPTLC3, SPTY2D1, SRC, SRGAP3, SRPK1, SRPK2, SRPRA, SRPRB, SRSF1, SRSF6, SS18, SSBP2, SSBP3, SSR1, SSR3, SSR4, SSX2IP, ST13, ST18, ST3GAL3, ST6GAL2, ST7, ST8SIA3, STAC, STAG2, STARD4, STAU1, STC1, STC2, STEAP2, STK11, STK11IP, STK3, STK35, STK38, STK38L, STK39, STK40, STOM, STRBP, STRN, STRN3, STT3B, STX16, STX17, STX1B, STX8, STXBP5, STXBP5L, STYX, SUCLA2, SULF1, SUPT4H1, SUPT7L, SURF6, SUV39H2, SUZ12, SV2A, SV2B, SVIL, SWT1, SYCP2, SYN2, SYNCRIP, SYNDIG1, SYNE1, SYNJ1, SYNPO, SYT1, SYT7, SYT9, SZRD1, TAB3, TACC2, TADA2B, TAF1, TAF12, TAF15, TAFA5, TAGAP, TAL2, TANK, TAOK1, TARDBP, TARS2, TBC1D1, TBC1D12, TBC1D17, TBC1D19, TBC1D23, TBC1D31, TBC1D4, TBL1XR1, TBR1, TBX15, TBX18, TBX3, TBXT, TCEAL8, TCF12, TCF21, TCF3, TCF4, TDRD3, TDRD7, TEAD1, TECPR2, TEF, TENT4A, TENT5D, TET2, TET3, TEX2, TEX261, TFAP2A, TFAP2C, TGFB1I1, TGFBR2, TGFBR3, TGIF1, TGS1, THAP1, THOC2, THPO, THRB, THSD7A, TIA1, TIAL1, TICAM2, TIFAB, TIMP2, TIPARP, TIPIN, TJP1, TJP2, TLCD4, TLE4, TM7SF3, TM9SF3, TMCC1, TMCC3, TMEM106B, TMEM127, TMEM132B, TMEM170B, TMEM18, TMEM184A, TMEM218, TMEM222, TMEM225, TMEM229A, TMEM229B, TMEM240, TMEM245, TMEM33, TMEM50B, TMEM87B, TMF1, TMOD2, TMPO, TMTC3, TMTC4, TMX3, TMX4, TNFAIP8, TNFRSF11A, TNIK, TNKS, TNNT2, TNPO1, TNPO3, TNRC6A, TNRC6B, TNS4, TNXB, TOB1, TOB2, TOP1, TOPORS, TOX3, TPCN1, TRAF3, TRAK1, TRAM2, TRDN, TRHR, TRIB1, TRIM23, TRIM24, TRIM3, TRIM33, TRIM36, TRIM65, TRIP11, TRIP12, TRIP13, TRMT6, TRPC3, TRPM3, TRPS1, TRPV5, TSC1, TSC22D2, TSC22D4, TSLIG3A, TSLP, TSN, TSNAX, TSPAN12, TSPAN2, TSPAN3, TSPAN33, TSSK1B, TSSK6, TTC14, TTC28, TTC39B, TTC9, TTN, TUB, TUBGCP5, TUBGCP6, TUFT1, TULP4, TVP23B, TWF1, TWIST1, TXNDC16, TXNL1, TYW3, UBA3, UBA6, UBE2A, UBE2D1, UBE2F, UBE2G1, UBE2G2, UBE2H, UBE2K, UBE2Q2, UBE2V2, UBE2W, UBE2Z, UBE3C, UBL3, UBN2, UBQLN4, UBXN10, UBXN2A, UBXN8, UEVLD, UFC1, UFM1, UGCG, UGP2, UHRF1, ULK1, ULK2, UMODL1, UNC79, UPF2, UQCRC2, URB2, USF2, USP24, USP28, USP30, USP31, USP36, USP45, USP46, USP9X, UXS1, VAC14, VAPA, VARS1, VASH2, VAV3, VCAN, VCP, VCPIP1, VEGFC, VEZF1, VIM, VIPR1, VIPR2, VLDLR, VMA21, VPS13A, VPS33A, VPS37A, VPS45, VPS52, VSNL1, VWA5B2, WASL, WBP1L, WDFY1, WDFY3, WDR12, WDR37, WDR72, WDR81, WDSUB1, WFDC8, WHAMM, WIF1, WNK1, WNT16, WNT7A, WSB1, WWC1, WWP2, XIAP, XKR4, XKR6, XKR7, XPNPEP3, XPO4, XRN1, XRRA1, XYLT2, YAP1, YARS2, YBX1, YBX3, YDJC, YIPF6, YTHDC1, YTHDC2, YTHDF3, ZBTB1, ZBTB18, ZBTB20, ZBTB21, ZBTB26, ZBTB33, ZBTB34, ZBTB37, ZBTB38, ZBTB4, ZBTB41, ZBTB44, ZBTB7A, ZBTB7B, ZC2HC1A, ZC3H11A, ZC3H3, ZC3H6, ZC3HAV1, ZCCHC2, ZCCHC7, ZCRB1, ZDHHC1, ZDHHC15, ZDHHC21, ZDHHC3, ZDHHC5, ZEB2, ZFAT, ZFHX4, ZFP36, ZFP36L2, ZFP91, ZFPM2, ZFYVE16, ZHX1, ZMAT4, ZMIZ1, ZMIZ2, ZMYM2, ZMYM4, ZMYM5, ZMYND11, ZNF148, ZNF260, ZNF267, ZNF385A, ZNF418, ZNF496, ZNF512B, ZNF568, ZNF770, ZNRF2, ZPBP, ZRANB1, ZRANB2, ZRSR2, ZSCAN20, ZXDC, ZZEF1
